Source: Rummagene, which extracts columns of genes from supplementary tables. Genes are given as human symbols even where the study used another organism, and not in the table's order.

Genes (5): APC, GREM1, MUTYH, PTEN, STK11
Column: cimb-47-01047.nxml-Table_1-Gene_s_Involved

Paper: PMC12732224
